Paper: PMC8139246
Source: Rummagene, which extracts columns of genes from supplementary tables. Genes are given as human symbols even where the study used another organism, and not in the table's order.

Column: Table_2.xlsx-AC_vs_AMC-genes; Table_2.xlsx-AC_vs_MC-genes; Table_2.xlsx-AMC_vs_MC-genes
Caption: Click here for additional data file
Genes (731): SUZ12 CSK IRF1 ZNF703 PDGFRA CRBN CTNNB1 H3-3A KMT2D GABRA6 ABL1 OR2A5 BMX GLI3 CCND2 ADAM29 NKX2-1 PIK3C2B CDH18 ABCG2 TTN CD74 KDM5B PARP4 MYD88 HMGA2 CYLD TAB3 TERT DNMT3B KEAP1 NUP88 STX11 TEK C6orf118 TGFBR1 RET STAG2 MYH11 IL7R RAD51B KDM5C TET3 LTK MTOR CBFB MAP3K13 XRCC3 AMER3 SIK1 EP300 KEL STK24 TBX3 PIK3CG AXIN2 FGF10 TRIO HTATIP2 KIT PML FGF7 MGMT PTK6 ZC3H13 U2AF1 PRPF38B BCL2L11 SNCAIP EPHA6 JAK3 FGFR2 MUC16 CREBBP EPHB4 PALB2 MTG1 COL6A3 KDR PTPRO PARP1 NOTCH2 BCL6 FLI1 HDAC9 COL1A1 PIM1 IL17RD TENM3 ETV1 PMPCB ZBTB2 THOC3 PIK3R2 MAF MITF PTK2 SOX2 GRIN2B LIMK1 ANK1 FGF14 IGF2 SRGAP1 DDR1 COL11A1 SF3B1 PDCD1 NOTCH1 FANCM BTG1 UGT2B7 AKT2 BRAF ASXL1 FAM135B SH2B3 FLT1 YWHAE DUXA LMO1 PTPN11 RAD51 FGFR1 NRG1 BCL7A SPINK1 STAT4 EPHA3 GNAS PCBP1 ATAD2 ZNF839 NUP98 BBS5 NF2 EGF PIK3CD MAP2K2 GOLGA8J MRE11 GNA11 TRAF7 FUS KIF2B FSCN2 ZBTB16 ALK ALPI EPHA7 NTRK3 QKI DAAM2 IGF1R POTEH PAX7 TFEB RUNX1 SRC MLH1 RBM10 FEN1 CHD2 SSC4D TNFRSF8 PREX2 CDK4 RAB5C INPP4B ROS1 RHOA CSF1 RAC1 PDGFB AXIN1 NUP93 MYBPC1 PIK3CA SS18 TMEM132E B2M CSF3R PRSS1 PARP3 CREB3L1 TIFAB SPRYD3 PRKN TAF1 SGK1 CAMTA1 FBXO31 CDC42 MYC FANCA NET1 KRAS RPTOR VEGFA SLIT2 IDH1 PAX3 PARP2 USP6 NEK11 CYP2D6 RAP1GAP PHF6 PGAP2 ARHGEF17 CDC73 TYRO3 HAPLN4 PRKAR1A OR51I2 RECQL4 ERCC4 FOXP1 TNFAIP3 NT5C2 CXCR4 NF1 ERRFI1 MPL BCL2 GRIN2A SMAD2 CIC MAGEB18 EED RELB TSHR PCDHB3 AMER1 PAK3 REL SMPD3 XIAP ARAP3 TP53 SMARCA4 C11orf52 CDKN2A GRM3 SDC4 CTCF RECQL CD70 KDM5A POLB SOX9 TSPAN31 APOBEC3B CEBPA NR4A3 CD274 ETV6 CDK6 NCKAP5 NFE2L2 BIRC5 CD1C FGF3 MSH3 NXF2 JUN CDKN1B FANCD2 ACVR2A FZD9 RAD21 NPM1 GNAQ ACACB HRAS ARHGEF3 BCORL1 GATA2 NTRK2 ARID2 CEACAM5 NFIB WRN NTRK1 CDK8 STK11 AQP3 NUTM1 AKT3 CEP290 MMP25 RAD51C SKP2 PKN1 OR4K15 NFKBIA ARHGAP4 ERBB3 PPARG FGF2 ADAMTS2 STAT6 ABL2 BRCA1 PBRM1 EGFR HRNR FGF18 PLCG2 DPYD OR1Q1 TNFSF13B CDYL2 TET1 NCOR1 BTNL3 SMAD3 FCRL5 AR RBP2 CD79B MACC1 FARP1 FGF23 STAT3 AOAH OTOA GATA6 PTCH1 LRP1 FAM90A1 MAP2K4 LRRC3B RAF1 SMO MECOM CCNE1 CHEK1 CEACAM3 CDKN2B FUBP1 ARID1A TCF7L2 LYN SETBP1 RHBDF2 MOXD1 BLM BASP1 COL4A1 ERCC1 DDR2 GRIA1 AURKA OBSCN MAP3K1 GSK3B CATSPERD NPM3 SMAD4 LRP2 LRP1B SYNPO2 PDCD1LG2 FGF6 PRDM1 POLE CD36 EZR CXCR2 PIK3R1 MAPK1 ATN1 RAD51D SPTA1 FGF9 TGFBR2 EPHA8 REV3L RNF43 ATR RUNX1T1 DYNC1I1 KAT6A FLT4 WNT9B TIPARP AXL IRS2 PKD2 LCK PCDHA2 SBK2 CCND3 MS4A1 CCDC6 FGF5 KMT2A RSPO2 BTG2 ALOX12B FGFR3 WEE2 KCNJ6 ANO2 BMPR1A AICDA NCF2 ERG ZNF707 CBL CBY1 TG SDHC IRF4 SPEN RAD54B SOCS1 RAD54L CCND1 ZNF750 ARID1B TFE3 ANP32D HOXC9 IRS4 SETD2 FAT1 UNC80 FAM110B MYO7B PDXK WT1 ACSM2B CD22 ERCC5 MYO1H FGR RIOK2 CCN6 SLC34A2 CDK12 JAK1 BCL2L2 CREB3L2 ACTRT1 SND1 GID4 CKAP4 MYH3 HNF1A APEX1 SDHD XRCC2 GOLGA7B OR8K3 BRCA2 BRIP1 EPHA2 YJU2 WEE1 SRMS NOTCH4 XPO1 SPATA17 FANCC CRKL PIK3CB FYN FANCF DOT1L CPQ TBCD VGLL3 PRSS8 LZTR1 MEST MTAP MED12 FLNC RAD50 ECT2 ETV4 MYB FAS SHANK1 ZNF599 DEF6 IKBKE EPHB1 ARHGEF25 MET PRKACA UMPS FANCG MNX1 VAX2 EPB41L4A SPOP MAMDC4 WDR91 GNA13 SSX1 TYK2 PMS2 ARAF FAT3 BTK ETV5 KL MYOD1 MCF2L ACVRL1 BCOR CFTR CYP17A1 KMT2C HYDIN RXRA FRAS1 FGF21 VPS26C TMPRSS2 PPP2R2A SRSF2 FAM47A POLD1 TLX1 KCNA4 NSD1 CARD11 GATA4 CUL3 PCDHGB3 CHD8 PDK1 ADGRA2 ATRX RICTOR HSD17B6 RHPN1 CASP8 YAP1 PAX5 CNTNAP3 DICER1 MDM4 DIS3 DGLUCY ARFRP1 ARHGEF10 PDGFRB SMARCB1 PTEN NAB2 CDKN2C FBXW7 RB1 PCDHB8 CSNK1A1 PIK3C2G SORCS1 MUTYH RAD17 CRACDL EPHA5 ATP1A2 CLDN18 ACVR1B IDH2 GLI2 GATA1 BCL2L1 SDHA CD1B CTNNA2 CTNNA1 AKT1 MYCL RELA ATM PRKDC ESR1 ARHGAP31 CDKN1A KDM6A BCR HCAR2 YES1 BARD1 ZRSR2 ZNF804A SYK TMEM132D HCRTR2 GLI1 JAK2 CD79A FGFR4 HSD3B1 FGF19 MAGI2 DCAF4L2 PIK3C3 PPP2R1A TOP1 PHF21B MDM2 CHEK2 SDHB MSH6 INHBA CRLF2 IKZF1 PBX1 PRKCI CHD4 EWSR1 TPI1 MR1 TOP2A BIRC3 KLHL6 TCF3 MAP2K1 FOXL2 DNMT3A KIF26B EFHC2 TNK2 ARHGDIA DIRAS3 CDH1 MYF5 SOX10 ROCK2 LRRC7 FLCN EZH2 MCL1 ENPP2 AURKB HDAC1 CTLA4 SUFU EMSY FLT3 MEX3C ZNF217 CSF1R CUL4A MEN1 ROCK1 PDLIM5 RIT1 APC NTHL1 MERTK BAP1 RAD52 MSH2 KIF5B NALCN NSD2 SMARCD1 MAP3K4 TNFSF11 CD1D ARHGAP6 TIE1 PCDH17 FRS2 HGF FANCL ABCB1 FANCE EPCAM NCOA2 FGF4 FOS CPZ TNFRSF14 NRG3 TET2 RANBP2 TAX1BP1 CD1E MST1R TECTA RC3H1 NRAS FGF12 ATF1 FEV PROKR2 TP63 HCK GATA3 UGT1A1 CLDN16 FH CALR ERBB2 DAXX SLC6A2 MYCN TSC2 BLK FN1 BRD4 PAK1 TXNRD1 IRF2 ANKRD13B FAT4 RARA VHL NOTCH3 ERBB4 SCN5A FOXO1 CD1A ITK TSC1 HSP90AA1 TENT5C PLA2G1B DLC1 SNAP91 NBN MAP4K5

Column: Table_1.xlsx-Sheet1-MAPK
Caption: Click here for additional data file
Genes (75): FGF4 FGF10 RELA MAPK1 MAP3K1 PAK1 FGF18 IGF1R RAF1 ERBB2 EGFR FGFR2 MAP2K2 EPHA2 TGFBR2 FAS MYC MAP2K1 PDGFRB FGF23 CSF1R MKNK1 NTRK1 FOS FLT4 MECOM FGF3 IGF2 FGF7 AKT3 NTRK2 PDGFB FGF6 RELB KDR HRAS MYD88 FGFR3 JUN FGF21 FLT3 MET KIT ERBB4 PDGFRA VEGFA FGF5 FGFR1 ERBB3 TP53 EGF FGFR4 ARAF PRKACA AKT1 BRAF NF1 HGF KRAS FGF9 FGF1 TGFBR1 RAC1 DAXX NRAS AKT2 FGF19 MAP2K4 FGF2 CRKL FLT1 CSF1 TEK MAP3K13 CDC42

Column: Table_1.xlsx-Sheet1-PI3K-Akt
Caption: Click here for additional data file
Genes (78): AKT2 TSC2 RPTOR NRAS FGF21 EPHA2 RAF1 IGF1R PIK3CD FGF19 FGF23 HGF FGF4 FLT4 SGK1 SYK FGF6 FGF10 EGF CSF1R PDGFRA MAGI2 PDGFRB PIK3R1 RAC1 FLT1 FGF3 PIK3CA TSC1 PTEN CSF3R FGF7 MAPK1 NTRK2 HRAS HSP90AA1 MTOR FGF18 PTK2 ERBB2 FGF2 AKT1 KIT PIK3CB FGFR1 IGF2 FGF9 JAK3 PPP2R2A IL7R ERBB3 VEGFA ERBB4 KDR MET JAK1 PIK3R2 MAP2K2 FLT3 PKN1 FGF1 NTRK1 PDGFB PPP2R1A STK11 PIK3CG FGFR3 FGFR4 CSF1 FGF5 FGFR2 EGFR KRAS COL1A1 JAK2 AKT3 TEK MAP2K1

Column: Table_1.xlsx-Sheet1-TGFβ
Caption: Click here for additional data file
Genes (18): MAPK1 RHOA ID3 PPP2R1A MYC TGFBR2 ACVR2A TGFBR1 SMAD2 INHBA ACVR1B BMPR1A ROCK1 CDKN2B CREBBP EP300 SMAD3 SMAD4

Column: Table_1.xlsx-Sheet1-Wnt
Caption: Click here for additional data file
Genes (23): RNF43 RSPO2 TP53 CCND1 TCF7L2 RHOA EP300 CREBBP CTNNB1 APC SMAD4 ROCK2 CSNK1A1 RAC1 PRKACA CCND3 CCND2 SMAD3 GSK3B MYC AXIN2 JUN AXIN1

Column: Table_1.xlsx-Sheet1-Cell_cycle
Caption: Click here for additional data file
Genes (34): SMAD3 MYC CCND3 RAD21 CDKN2C CDK4 CREBBP CDKN1B SMAD2 STAG2 EP300 CHEK2 ATR ATM WEE1 YWHAE CHEK1 CDKN1A MDM2 GSK3B CCND1 CDKN2A PRKDC HDAC1 SKP2 CCND2 CDK6 RB1 CDKN2B CCNE1 WEE2 ABL1 TP53 SMAD4

Column: Table_1.xlsx-Sheet1-Mismatch_repair
Caption: Click here for additional data file
Genes (5): MSH6 PMS2 MLH1 MSH3 MSH2
